Paper: PMC7876312
Source: Rummagene, which extracts columns of genes from supplementary tables. Genes are given as human symbols even where the study used another organism, and not in the table's order.

Column: DataSheet_1.xlsx-raw_data-Unnamed_2
Caption: of a pooled sample from healthy control donors of the four genes (detailed in **Supplementary Data 1**)  Click here for additional data file
Genes (5): GAPDH IFI27 IFI44 IFI44L RSAD2
